Paper: PMC9822106 (part 18 of 178)
Source: Rummagene, which extracts columns of genes from supplementary tables. Genes are given as human symbols even where the study used another organism, and not in the table's order.

Column: pcbi.1010761.s009.xlsx-Endo_GEMs-V1875
Genes (29): OTULINL, TMEM120B, ADGRE2, UGGT1, DCP1B, FOXP3, USP38, ZNF516, TRIM13, TCF20, SLC30A7, S100A13, CCDC91, DGAT2, PPWD1, IRS2, LRIG1, KCNE1, KANK3, MAML1, TRIM58, WDR73, SLCO2A1, GARRE1, GK5, CTSV, TTC32, SERTAD2, TNPO3

Column: pcbi.1010761.s009.xlsx-Endo_GEMs-V1876
Genes (26): MPZL3, PAK1, PPFIBP1, PLXNB2, PATL1, ZNF554, HTT, HDIP1, HMBOX1, RPS6KB1, SHC1, TTF1, ZNF354B, POC1B, PER1, PKN2, TFDP2, KCTD18, H2AC20, NR2F2, MICA, SRRT, FABP5, HPS3, ZNF37A, SNRNP48

Column: pcbi.1010761.s009.xlsx-Endo_GEMs-V1877
Genes (27): MAP3K12, KPNA2, SELENOM, GTF2IRD2B, TSC2, SFMBT2, TPM2, USP38, FAM199X, ZNF721, WDR27, OSGEPL1, TXNIP, ZNF451, ZKSCAN8, SFXN5, RUFY1, GSPT2, TRIB1, DDX10, PDE4DIP, KIAA0040, CNNM2, NBPF11, MAGIX, AGO2, C18orf32

Column: pcbi.1010761.s009.xlsx-Endo_GEMs-V1878
Genes (28): MARK2, ACTA1, FCHSD2, ZNF281, APOBEC3G, PRIMPOL, ARMH3, FAM219B, C3orf62, PDS5B, ZZEF1, PNPT1, DLG1, DNASE1, TBP, PCMTD2, ABCC10, KIDINS220, DCLRE1C, CFAP410, RBM33, PLBD1, DOCK9, WDR48, VRK3, AP5Z1, RNF216, MPZ

Column: pcbi.1010761.s009.xlsx-Endo_GEMs-V1879
Genes (27): ZNF83, BTG1, VMO1, ITGA5, CXCL8, ATP5MGL, ZNF275, PLXND1, ZKSCAN1, MAPK8IP3, TEPSIN, HUS1B, RPS6KA4, RAB27A, MAP2K7, CES2, MAPK11, PNPLA2, MARK2, TCTN3, VILL, PDE12, SSBP3, CENPT, ZNF677, MAN1C1, CD300C

Column: pcbi.1010761.s009.xlsx-Endo_GEMs-V1880
Genes (28): TUBA1C, VPS41, RCBTB2, SEMA4A, CUL4A, PRKCE, HNRNPLL, ADAM17, DHX40, RCOR1, SELENOO, SPNS3, RGPD5, KDM7A, KANSL2, SUGP2, LY6G5C, ZNF687, INPP5B, LEPR, CHERP, SULT1C4, ARK2N, TLE4, RBM26, PRKX, CDKAL1, ADGRG3

Column: pcbi.1010761.s009.xlsx-Endo_GEMs-V1881
Genes (26): NAP1L5, SLC25A36, TMEM267, GIMAP7, SNIP1, SIRAL2, CXCL11, MEF2A, RIMKLB, KYNU, SMPD1, APCDD1, DHX40, GAK, DENND6B, APMAP, CUTC, CRACR2A, ZFYVE27, LETM2, ZNF766, ZBTB37, GMFB, MAP3K10, CSTA, STARD4

Column: pcbi.1010761.s009.xlsx-Endo_GEMs-V1882
Genes (26): C12orf60, STX17, TMCC3, NF1, PCYT2, EXOC1, CCDC7, ANAPC1, AP3M1, KIAA1328, RCHY1, ZSCAN5A, RBM15, AMY2B, NCKAP5L, RAB5B, CD40, NUP98, PCNA, ANKRD37, ALPL, MYADM, CMTR1, SAMD9L, SP3, ZSCAN18

Column: pcbi.1010761.s009.xlsx-Endo_GEMs-V1883
Genes (28): PDE12, EMILIN2, SLC25A35, ADGRG1, ZFYVE16, LRRC14, CD68, UQCC5, ABCA5, SLC35E2B, NFYA, MATN2, CCDC159, ZNF181, MTHFSD, SHROOM4, RBM27, PSAP, LYRM9, LPAR6, CDH5, TIMP2, PCDH1, TNFRSF4, MSL2, CD14, NCOA4, KRT8

Column: pcbi.1010761.s009.xlsx-Endo_GEMs-V1884
Genes (26): SFRP2, NAAA, TASOR2, FBXW8, FRAT2, FNDC3A, ZBTB49, UACA, ANKRD37, IL13RA1, LMBRD2, PTCD3, PTER, NMT2, KLHL8, CYRIA, SYTL3, SNTB1, UBXN7, SRRT, RUBCN, MEX3C, ZNF148, AREG, ZFP82, SPRTN

Column: pcbi.1010761.s009.xlsx-Endo_GEMs-V1885
Genes (25): HBB, SLC33A1, PECR, CCNK, H1-2, NFAT5, COG3, NUPR1, TAL1, PDPR, STMN1, MPZ, MED1, ZNF583, ERMAP, MSL2, CRY1, CAVIN1, KANSL1L, KLHL9, ZBTB4, SLCO2A1, C3orf38, NAF1, MAPDA

Column: pcbi.1010761.s009.xlsx-Endo_GEMs-V1886
Genes (26): ACKR1, SHISAL2A, EP300, SLC49A3, CLCN7, NPRL2, CEP57, ZNF562, DIP2B, LMCD1, MMP11, NPHP3, SLX4, HERC2, C1QB, MAGEH1, CPD, RUFY1, GDF10, PDE4D, MIOS, GALT, TTBK2, TNPO3, PRMT9, ZBTB10

Column: pcbi.1010761.s009.xlsx-Endo_GEMs-V1887
Genes (27): ASTE1, UBE2V1, ZNF606, SFI1, FNIP2, SMIM8, CCP110, ADCY4, NLRC5, VCL, SF3A1, CAPN15, FBXW4, ZNF384, RGS4, GDPD1, BNIP3, RPS6KA5, TMEM106A, MED1, MAP4K5, INPP5K, MAP2K4, RPL23A, IER2, WDR26, CUL9

Column: pcbi.1010761.s009.xlsx-Endo_GEMs-V1888
Genes (28): FHIT, GIMAP7, PAPPA, PLCE1, GJB6, IL12RB1, ARHGEF6, MED14, KDM6A, POMT1, MIDEAS, CLOCK, H6PD, NCDN, RALGPS2, ATP5MGL, CSKMT, GADD45A, ZZEF1, CD4, PNPLA8, KIAA1328, KIAA0319L, KLHL20, WHRN, ZBTB44, NADSYN1, SAMD9L

Column: pcbi.1010761.s009.xlsx-Endo_GEMs-V1889
Genes (26): TRMT2B, PRR14, ZNHIT6, TRIM11, GIGYF1, ATP1B3, CCNB1, PRR7, STX16, MARCKSL1, DDIT4, NPIPB15, KIF21A, PDK4, ZNF121, CLOCK, ZNF573, MICA, AMPD2, NMT2, RPS3A, ERCC5, FOXJ2, ZNF227, HPS3, IER5L

Column: pcbi.1010761.s009.xlsx-Endo_GEMs-V1890
Genes (27): ZAP70, GCA, DPP4, ARHGAP1, SPSB2, TTC21B, SECTM1, MED1, VPS8, TNFRSF21, ASAH1, JMJD6, C2orf42, NAP1L5, RPL7, BLTP2, TUBE1, MTERF2, ZNF680, GNB4, EPG5, ZNF615, PHLDA2, GEM, EPC2, CLCN6, UPF3B

Column: pcbi.1010761.s009.xlsx-Endo_GEMs-V1891
Genes (26): STAT5A, CCDC102B, PPP1R3F, RHOBTB3, TGM2, TXNDC16, ADAM17, ARB2A, MRC1, ELMO2, SLC23A2, PHACTR4, CAPS, FUCA1, CDC42EP3, RBM12B, COL5A1, RFWD3, YTHDC2, SCO2, UBXN7, NPRL2, DEPP1, PROB1, FCHSD1, CCL2

Column: pcbi.1010761.s009.xlsx-Endo_GEMs-V1892
Genes (27): SCAMP4, ZNF561, AREL1, KDR, KBTBD7, CHST2, USP12, NOL9, DICER1, ELK4, FAP, MXRA8, ZNF506, SLC12A6, LFNG, SYMPK, NICN1, ADAMTS4, RC3H2, NBPF12, ZFP91, TANGO6, KLHDC1, LAPTM4A, FGFR1, DCP2, JHY

Column: pcbi.1010761.s009.xlsx-Endo_GEMs-V1893
Genes (26): RSAD2, ELMO1, SLC30A1, ARSB, ISG15, PPP1R3D, CRCP, NICN1, MED23, GNG7, HSP90AA1, ZNF506, EBF1, GTF2IRD2B, ZBTB48, SUCO, SCYL2, CCDC50, SOS2, ZNF544, PSAP, PTCRA, MICB, CYP1B1, LYRM7, CNOT6

Column: pcbi.1010761.s009.xlsx-Endo_GEMs-V1894
Genes (25): ZNF84, CLK2, ANKRD36, NBPF3, ZBTB44, MCM5, ZNF136, TRIM21, COP1, KCTD7, P2RY8, ZFP62, MAML2, EFHC1, HCAR3, RASA1, PPFIA1, RBMXL1, TPM1, ZNF280C, ZDHHC21, TCFL5, AKAP7, SOD3, ZNF669

Column: pcbi.1010761.s009.xlsx-Endo_GEMs-V1895
Genes (24): DENND6B, JUN, RAD54L2, MRI1, ANXA1, PPFIA1, GALT, OGG1, THUMPD1, ZBTB44, DNMT3A, RAB5B, PDZD8, SCAF4, SAP30, CPSF2, PLCG2, ITGA5, KLHL2, NPC1, SAMD10, NIBAN2, FBXW7, TMED5

Column: pcbi.1010761.s009.xlsx-Endo_GEMs-V1896
Genes (28): PRPS1, CCNB2, C12orf76, DNAJB1, ZSWIM8, PPP1R10, PSME4, WDFY2, NIPBL, VPS36, BPGM, SEC16A, GPHRB, CD300LF, IL7R, CCDC126, H2AC20, CCDC180, HELLS, CKLF, ZNF671, NOP9, SBSN, EP400, ZNF518A, WIPF2, RNF169, TBPL1

Column: pcbi.1010761.s009.xlsx-Endo_GEMs-V1897
Genes (26): ZNF318, HACE1, PATJ, LYRM7, ATG7, AGTPBP1, ZFX, MRPL38, NCOA2, MDC1, CES2, MLLT11, ACYP2, POLG, JUNB, MBTPS1, SLC26A11, ASNSD1, AGO4, ZNF440, SMAD3, BNIP3L, VCPIP1, ZNF7, TNFRSF8, EPB41L3

Column: pcbi.1010761.s009.xlsx-Endo_GEMs-V1898
Genes (28): FAM193B, ADAT2, CTCF, PPP1R21, MLYCD, THAP12, QRICH1, CXCL8, SMIM8, CLDN14, IKZF5, TGM2, MTFP1, IREB2, GALNT7, EFHC1, FHL1, PI4KA, PIAS3, MLXIP, MGLL, FOSL2, CEPT1, NT5C2, CNBD2, TUBE1, GKAP1, PATL1

Column: pcbi.1010761.s009.xlsx-Endo_GEMs-V1899
Genes (28): COQ7, POU5F2, SLC25A20, RFWD3, RIC8B, GNG7, KCTD7, BKGD, MLYCD, NF1, C20orf204, TMF1, CPNE5, TPM2, EML4, IRF7, KLF12, MRPL53, MMD, EXOC6, NLK, CDKN2AIP, TCTN3, TNFAIP3, ADAT1, SOD3, YTHDF1, SPARC

Column: pcbi.1010761.s009.xlsx-Endo_GEMs-V1900
Genes (27): SLC17A5, LAMB2, HOPX, PPP3CB, TENT4B, LRP2BP, ZMYND8, CLASP2, RPL3, MATN2, EPC2, TACC3, TAF13, REL, BNC2, SAXO6, FAM199X, C6orf136, ALG12, ABLIM1, RIPK2, ZSCAN25, SLC39A10, FHIP2B, ETFDH, CYTL1, N4BP2

Column: pcbi.1010761.s009.xlsx-Endo_GEMs-V1901
Genes (28): VPS13D, ZNF142, ERGIC1, KMT5C, SP2, ZFP90, ANKRD37, GOLGA8Q, RPGR, CDAN1, FBXW7, SUSD1, GALNT2, ARHGAP27, ASB2, PGPEP1, SOD3, INPPL1, SERPINE2, GNG2, TBC1D2B, SQLE, POLR2A, GCH1, DICER1, SUZ12, TFPI, DIS3L2

Column: pcbi.1010761.s009.xlsx-Endo_GEMs-V1902
Genes (28): ATF3, CPNE2, AKT3, IFT38, HAVCR2, SYNGR1, MBTD1, BAMBI, TBC1D5, MAPK14, KIAA0319L, TXNDC11, STARD9, RBSN, ASPHD2, DCAF5, USP32, DIAPH2, VIRMA, TTC7A, CLSTN1, MAP7D3, PRPF18, KIDINS220, TENT4A, MSLN, POGK, ARID2

Column: pcbi.1010761.s009.xlsx-Endo_GEMs-V1903
Genes (27): NUDT16, LHFPL6, PDGFB, TTL, ZNF169, PDS5A, CNTRL, ZNF84, TMEM88, LGMN, DPYD, NCK2, MIOS, LIX1L, SARDH, RPRD1A, MICA, ACER3, CCN2, AP1M1, DSP, EDEM1, REL, DBF4B, HMGB2, PHF6, SNX13

Column: pcbi.1010761.s009.xlsx-Endo_GEMs-V1904
Genes (27): LENG8, SPINT1, PDS5B, SEC24B, SOS2, CFH, XPNPEP3, FAM221A, NFKBIB, ZNF736, ANKRD49, TLE4, CDK19, CYTL1, RPRD2, LMNA, SERPINB8, SELENOO, SLMAP, GMFB, PLAU, COX4I2, SAMD8, GPNMB, ZNF721, RGCC, SZT2

Column: pcbi.1010761.s009.xlsx-Endo_GEMs-V1905
Genes (28): ZNF875, TOR4A, PARP12, C1orf162, LMCD1, PHF21A, HINFP, ORC2, WDR6, SERPING1, TIPE1, NMB, PARP15, TBC1D10B, PDE2A, DCAF16, POLK, ITPK1, SPRR3, NBAS, ZNG1E, ABCA2, CSF1, HIP1, H6PD, DUSP23, GRB10, DIP2A

Column: pcbi.1010761.s009.xlsx-Endo_GEMs-V1906
Genes (26): TMEM192, TCOF1, SCAMP4, FOXJ3, IRAK3, GPR155, FCHSD2, ZNF92, GPX1, SAMSN1, ANKRD36C, BICRAL, DENND11, CSNK2A2, ATP7A, TRAK2, MPPE1, ECM1, RAD51B, LTN1, SMCR8, TNNT1, RAB12, ACYP2, IFIT5, RNF38

Column: pcbi.1010761.s009.xlsx-Endo_GEMs-V1907
Genes (27): PLXND1, RND1, KLHDC10, HFE, BORCS6, FEM1B, BEND7, JUP, KCNMB3, FAM199X, AK9, SEC24C, RBM12B, JAZF1, FBXW7, JADE1, TK2, TOB1, DNAAF2, YBX3, ANKRA2, SYCE1L, ARNT, LYPD2, CDK5RAP1, ZNF222, CAMK2D

Column: pcbi.1010761.s009.xlsx-Endo_GEMs-V1908
Genes (27): FBXW7, SLC30A7, SENP3, SLC26A2, FRMD3, RENBP, RHOT1, SLC2A11, S1PR1, FRMD4B, LINS1, ZFPM1, SELL, TMEM106B, ATP8A1, CYYR1, RBM33, TTC21A, SRGAP2B, ETFDH, CNOT11, HERC2, DENND4A, SOX18, LDLRAP1, NFATC2, HINFP

Column: pcbi.1010761.s009.xlsx-Endo_GEMs-V1909
Genes (27): MAFF, SNRK, LPCAT1, PTBP2, ITGA9, RIPK2, RIC1, TBL1X, ABHD2, DIP2A, KLHL28, TATDN2, SF3A1, APP, SOCS3, ZNF567, FCAR, FCGR2A, SH2D2A, TMUB2, DDIT3, ANKRD27, PMS1, ALKBH6, RAB29, TLE4, FRYL

Column: pcbi.1010761.s009.xlsx-Endo_GEMs-V1910
Genes (27): ASTE1, HIF1AN, LDLR, MIGA2, PIK3R1, ID1, USP25, ZNF382, ZNF451, TRMT10B, TAF8, TGFBR1, WDTC1, MLH3, RXRB, TUBE1, ELL2, RAB8B, VCL, LPCAT1, RHOBTB3, GPNMB, ITGB4, UBE4B, ZNF669, CLASP2, MTMR3

Column: pcbi.1010761.s009.xlsx-Endo_GEMs-V1911
Genes (27): ZNF7, BGN, ACTN1, LIPT2, RETREG3, ZNF708, AQR, NBPF15, CLCN7, ATP11A, DCN, ETV1, DGKH, USF3, ACKR3, SPIN4, IL26, EAF1, NFIL3, IFITM10, PHACTR1, AKAP17A, PHKB, TUBGCP6, PTBP2, MAP3K12, WDFY1

Column: pcbi.1010761.s009.xlsx-Endo_GEMs-V1912
Genes (25): IL3RA, LCN2, ATMIN, INPPL1, MMP17, PGGHG, LMNA, MXD1, DXO, ZNF726, FSCN1, WWC3, SLC25A37, RC3H2, ANKMY1, MGLL, BBC3, ACTN1, RDH13, PPP6R3, PPFIBP1, PLPPR2, MTO1, IRAG2, PDGFRL

Column: pcbi.1010761.s009.xlsx-Endo_GEMs-V1913
Genes (25): CCDC159, CUL3, CBFA2T2, AMN1, MX2, TMEM167B, FAABTP, GHRL, BCO2, RANGRF, H2BC5, KIF22, LYG2, LMNA, ATXN1, GOLPH3, CBLL1, NTHL1, HOXD8, THAP2, TMOD2, KIAA2013, PEX39, CCAR2, ZNF816

Column: pcbi.1010761.s009.xlsx-Endo_GEMs-V1914
Genes (27): IL13RA2, BCDIN3D, LAMP3, PAFAH2, FOXN2, HTRA3, ZNF654, SLC35A1, SAP25, CCL28, IL32, NNMT, BLVRB, UQCC5, MAP4K5, OAF, TTLL3, PRPF3, PLCB1, LDB2, UHRF2, SMYD4, E2F3, PAQR3, VPS9D1, PNPLA2, DHX58

Column: pcbi.1010761.s009.xlsx-Endo_GEMs-V1915
Genes (27): ARHGEF15, ADAM19, FLVCR2, ZNF155, WASHC1, VPS13B, ZNF282, PSPC1, TOR1AIP1, IFI27, PCOLCE, SERPINB5, ZNF554, MPP7, STARD3, ANKS3, GTPBP2, MYL5, ATP7A, THBD, GPALPP1, TMEM106A, ARHGAP27, SNTB2, AGA, NECAP1, UBXN7

Column: pcbi.1010761.s009.xlsx-Endo_GEMs-V1916
Genes (27): NOL9, BICD1, LIG4, DLL4, WDFY3, OSBPL10, ECM1, KCTD18, MSC, TSC22D1, MTUS1, PLAUR, SVIL, FRMD8, PRPF18, NID1, SERINC2, ZZEF1, KIDINS220, IRAK1, FAM8A1, SLPI, CD24, ADCK1, MEF2D, TNFRSF12A, GCLC

Column: pcbi.1010761.s009.xlsx-Endo_GEMs-V1917
Genes (24): CCNG2, UNK, OAS2, MAP3K10, BDP1, MPZL3, TMTC2, SLC39A8, PTPN9, LPIN2, AMN1, ATE1, SKIC3, NOMO3, MATK, PPIP5K2, POLR2A, PDCD1, SLC39A9, KIAA0319L, TOR4A, SFT2D2, CDK6, DUSP4

Column: pcbi.1010761.s009.xlsx-Endo_GEMs-V1918
Genes (25): RABGAP1, RAB3GAP1, MMP14, TMEM120B, EIF5AL1, FILIP1L, GPAT4, CASP2, CHN2, SLC7A6, DYNC1LI2, FAM13C, PIKFYVE, SYNJ2BP, ZNF595, HCFC1, GPM6B, CD226, PER1, DLC1, AUTS2, MAST4, CNTNAP3B, PTPRG, MON2

Column: pcbi.1010761.s009.xlsx-Endo_GEMs-V1919
Genes (28): SLC26A11, PDK3, ZNF669, SPEF2, LMBRD2, ARHGEF2, RPA4, MMP10, LEMD3, SLC25A24, ZNF680, PRKCH, DCLRE1C, EXOC2, SCAF8, HSP90AA1, COL3A1, PHF7, BRD3, SMIM14, ZBTB35, RNF44, ADCY7, SFRP2, ZSWIM6, CENPT, LRCH3, ANKRD36

Column: pcbi.1010761.s009.xlsx-Endo_GEMs-V1920
Genes (27): IGFBP4, ZNF331, NEK9, NPRL2, DGCR2, CAVIN1, SPIDR, KSR1, TRIM14, ARPIN, MTF1, SUN1, RAF1, ABLIM1, SLC12A6, DIPK2B, IRAG2, ASAP1, MAP3K3, ADM5, IL1R1, CALML5, CHD7, KIAA1143, ZNF776, STIM1, ZNF451

Column: pcbi.1010761.s009.xlsx-Endo_GEMs-V1921
Genes (27): ADPRH, ZCCHC7, STK32C, KCTD2, CENPT, PSEN1, SERTAD3, APOLD1, VPS36, TRAK2, SHPRH, FOSB, PLCG1, BTN3A3, ZMIZ1, CNTNAP3B, ANKRD55, WDR83, ARHGAP27, DTX3, INTS8, KPNA5, LDLRAP1, APBA2, KRT19, DIS3L2, SF3A1

Column: pcbi.1010761.s009.xlsx-Endo_GEMs-V1922
Genes (26): NFATC1, CTSC, CAPS, CACNA1A, ING5, ABCC10, HES4, ZNF780B, PHF3, PRR12, ANKRD27, CMTR2, TNFRSF10D, C3, SYNPO, NR1D2, TMOD2, LAMA4, RPP21, CCDC32, FOXO3, LTN1, CDYL2, ZNF644, ELF4, ISG20L2

Column: pcbi.1010761.s009.xlsx-Endo_GEMs-V1923
Genes (27): IFIT1, FRMD4A, MRPL38, TTPAL, AP1S3, CREB3L2, PIK3CA, AMN1, CGAS, CCDC191, SLC30A7, DPEP2, CTCF, TRAF6, OLFML2A, DAB2, PRR14, PRKCA, PI16, LRRC8C, TCOF1, ZNF586, SMIM8, DHFR2, MED13, PMEPA1, PRXL2A

Column: pcbi.1010761.s009.xlsx-Endo_GEMs-V1924
Genes (28): EPC2, KDM4B, MVD, PAXBP1, DCP1A, IL11RA, SORT1, KMT2C, PDE2A, TSPAN5, SLC7A11, SERTAD2, SLC25A44, ADAT2, PHC3, CAPG, CAPS, UNKL, TMEM80, ZNF281, LENG1, FADS3, GHRL, PHF3, SGSM1, SIPA1L3, PLEKHG3, TM7SF2

Column: pcbi.1010761.s009.xlsx-Endo_GEMs-V1925
Genes (27): ZKSCAN2, ZNF595, HSPA1B, FYRD1, PATL1, OTUD5, ELMO1, STRADB, PGAP6, ZNF236, NBPF9, MICAL2, ZNF439, MTFP1, SMCO4, MGRN1, NAAA, AKAP8L, DDIT3, THAP12, RIT1, ULK2, PFKFB3, ZBTB35, SKI, FBLN7, AQP3

Column: pcbi.1010761.s009.xlsx-Endo_GEMs-V1926
Genes (27): SMCHD1, SGIP1, HOOK3, RORA, SNAPC1, INPPL1, ZNF841, DOCK9, VPS13A, AP3M2, TTC7A, DCP2, PRPF3, QRICH1, CTBP2, DIP2A, SYNJ1, LCAT, MAML2, EVI5L, SETD1A, XRRA1, ZNF736, PEX1, MBTD1, SUPT6H, CNOT10

Column: pcbi.1010761.s009.xlsx-Endo_GEMs-V1927
Genes (26): CHCHD6, BBIP1, ADAMTS10, KRT17, CLEC16A, FOXN2, PIK3R3, ATOSA, BIRC5, HASPIN, ZC3H7A, IL23A, MMP2, MTMR12, NCOA3, SPEN, ZBTB4, HSPG2, RFTN1, MRE11, MITF, TRAPPC10, ATM, CSKMT, KLHL21, SETD2

Column: pcbi.1010761.s009.xlsx-Endo_GEMs-V1928
Genes (25): SNAP47, APBA2, AKT2, SGTB, CXCL9, RAD54L2, SOX4, DTNBP1, CUL2, TENT2, EPHA4, H2AX, ADAMTS1, NOTCH4, MICAL3, SLFN11, EDNRB, C1orf162, UBLCP1, WASHC4, ITGA9, FAM217B, USP25, IFFO1, PABIR3

Column: pcbi.1010761.s009.xlsx-Endo_GEMs-V1929
Genes (29): CCNG2, MATN2, CARS2, CAPN7, CMTM8, PABIR3, COX7A1, IGIP, HOMER1, RPAP2, CIPC, AP1S2, SLC30A4, ETFDH, CUL2, USF1, RPS6KA5, AKAP11, THY1, HK2, METTL3, UIMC1, MED13, CRIM1, ASPHD2, SLC2A6, DGKA, ATM, TGFB3

Column: pcbi.1010761.s009.xlsx-Endo_GEMs-V1930
Genes (27): GTF2H2, PTPRB, PIK3CG, SPHK2, IGSF8, ZSWIM8, BICRAL, PLCB1, THAP1, TAF1C, SGSM2, TASOR, FUT8, TM7SF2, ZNF652, OTULINL, FAM111A, PELI1, SENP5, CSTA, NCOA2, NR3C1, ATP2B4, VTI1A, ST3GAL1, HIVEP2, RABGAP1

Column: pcbi.1010761.s009.xlsx-Endo_GEMs-V1931
Genes (24): CEP78, KDM4C, C2orf69, INPP5F, SFRP1, ZBTB14, KLF2, TRIM23, TBC1D15, PLXNA3, CXorf38, GDPGP1, GPR68, TATDN2, SPRY1, ACTB, ABTB3, SLCO2A1, VPS13C, CBLL1, TPM1, ZNF304, HDAC7, GAPDH

Column: pcbi.1010761.s009.xlsx-Endo_GEMs-V1932
Genes (28): ZBED4, MAP3K7, BRD9, ZNF28, ZNF548, RB1, TNFSF10, EPS8, HEATR5B, NISCH, ATF7IP2, HEMK1, FCSK, RPS6KA3, PRDM1, NAA16, NAPB, SLC7A6OS, TAOK2, CEP135, H2BC11, ZNFX1, ZSWIM6, CWC22, CMTR2, ARMC5, HBA2, POU2F1

Column: pcbi.1010761.s009.xlsx-Endo_GEMs-V1933
Genes (25): SMAD3, FBXO32, ABL2, HPS4, NOL4L, MMAA, TMEM204, PRR14, CCNK, CXCL10, BAZ2B, FBXO28, SETD2, ZNF792, NACA2, ZBTB43, ZNF682, GAB3, ZNF254, DGKD, SOX18, TRANK1, GADD45A, GPS2, CLEC14A

Column: pcbi.1010761.s009.xlsx-Endo_GEMs-V1934
Genes (27): ABCD4, TMEM91, CREB5, SEMA4F, GOLGA8A, METTL4, ZSCAN16, GDAP2, GPR137B, TTF1, NUP50, SNX9, SPP1, TAF6L, MRNIP, CIART, RAB2B, CYP3A5, STRBP, SLC35A1, FLVCR1, LMTK2, EDEM1, TMUB2, LRIG2, PPP3R1, LRRC32

Column: pcbi.1010761.s009.xlsx-Endo_GEMs-V1935
Genes (27): ELMOD3, CCN5, GDPD5, SENP7, JADE1, CCDC91, AP1G1, VPS13C, IGFL2, FILIP1, PCNX1, NUDT16, HOXD8, MAP4K2, TMEM267, DSTYK, ING1, SNAI2, CSTF2T, GPRIN3, CREBBP, MAN1A1, GAB3, MYD88, HOPX, TULP4, PTAR1

Column: pcbi.1010761.s009.xlsx-Endo_GEMs-V1936
Genes (27): FOXJ2, ZMYND8, KCNE3, FBXL4, TUBGCP4, ZNF264, FKBP4, C1orf174, EXTL3, DENND2C, LAIR2, FBXO33, DOK3, DDX60L, DIP2B, SZT2, SLC16A7, ZNF500, USP53, CWF19L1, CTSZ, ZFYVE26, DUSP4, CHORDC1, PARP6, ZBTB44, FGR

Column: pcbi.1010761.s009.xlsx-Endo_GEMs-V1937
Genes (26): THEM4, ZNRF1, PRKCD, ARL5B, ATG16L2, PCNX1, CFL2, ORC2, CLK2, GPAT4, HELB, ZNF28, MAST3, ZBTB22, KANK3, AMFR, PHAF1, FBLN1, PIK3C2A, TCHP, TCTA, TOPORS, EVI5L, BCL2, LYN, GEMIN7

Column: pcbi.1010761.s009.xlsx-Endo_GEMs-V1938
Genes (24): PRPF3, RBM12B, FBXO42, BHLHE40, NCBP3, RAB2B, ANGPTL4, ATMIN, SLC7A6OS, PPM1D, OPA1, MAPK11, NBPF14, SELE, LEMD3, CCL2, RCBTB1, PLCG1, PHF8, ERN1, TIE1, HTRA1, CXCL13, ESF1

Column: pcbi.1010761.s009.xlsx-Endo_GEMs-V1939
Genes (26): ARHGAP35, ZBTB10, UBXN2A, OTULIN, OXR1, SETD6, MT1X, EXOC3, TAF8, ADPRH, CCDC141, CCNG2, SLCO3A1, CNKSR3, PSAP, TPK1, PPM1F, WDFY2, MCOLN1, GDF10, ALKBH6, AGER, ZNF569, STAM, ACSL4, ZNF703

Column: pcbi.1010761.s009.xlsx-Endo_GEMs-V1940
Genes (26): TRIM58, CDK17, KCNMB3, PPP1R21, RNF4, SLC27A3, ABHD3, ENTPD1, MEST, PHF21A, C1R, LYRM9, INKA2, RALGPS2, ALKBH6, SEC24C, ARL8B, SLC20A1, VPS13C, LRIF1, DTX3L, KANK3, LATS1, TSPAN5, KLHL21, KAT8

Column: pcbi.1010761.s009.xlsx-Endo_GEMs-V1941
Genes (24): ZBTB4, FAM91A1, LDB2, LRCH3, ZNF529, DYRK1A, NUMA1, ZNF274, TTLL3, PIAS2, BRWD3, FILIP1, HOOK3, LCOR, AGFG1, POLG, ABHD5, PBX3, COQ10A, RTP4, C12orf76, MORN3, SELL, CLASP1

Column: pcbi.1010761.s009.xlsx-Endo_GEMs-V1942
Genes (25): GNB5, CHIC1, FOSL2, MCM3AP, CTDP1, ANKH, CPQ, PIK3R3, HBA1, PGM2L1, SFI1, MFGE8, ZNF76, MMP11, HEMK1, CTSL, DMGDH, TNXB, RGP1, EDRF1, ATP1B3, WDR76, TUT1, SVIL, NT5C3A

Column: pcbi.1010761.s009.xlsx-Endo_GEMs-V1943
Genes (28): ZNG1B, HMGCR, CBL, EFNA5, RALGDS, TM6SF1, CYB5R1, FBXL4, PACS1, RNF19B, BEX2, FAABTP, MTMR6, KIAA0319L, NAA30, HSPA2, ACSF3, TTC7A, ZNF764, ZNF493, ADAMTS9, KRT6B, BLM, SMAD1, GPR68, SERPINI1, CXCL6, INO80B

Column: pcbi.1010761.s009.xlsx-Endo_GEMs-V1944
Genes (28): FKBP4, VPS13C, SMARCA2, CSF2RB, HECTD4, SLC39A9, TUBA1B, MAN1A1, AGPAT3, PROB1, ZNF600, HPGD, KIAA0319L, UBE2G2, MPRIP, SIK3, CORO7, ECE1, ZNF502, NPRL3, DPYSL2, PCDH12, OAS1, ZSCAN25, ZNF385A, RELT, SRF, GMFB

Column: pcbi.1010761.s009.xlsx-Endo_GEMs-V1945
Genes (26): ZSWIM6, SLC38A12, FBXL5, TRUB1, L3MBTL3, LRCH3, BMF, RFTN1, BEX4, DUS2, TFDP2, RNPC3, DMXL1, PXDN, TMEM181, SLC43A1, FMR1, ASPHD2, SGSM3, RNF169, PMS1, TINAGL1, PPTC7, HBEGF, CEP290, SDC1

Column: pcbi.1010761.s009.xlsx-Endo_GEMs-V1946
Genes (26): CD83, SETX, AFF1, PNPLA2, SLC6A6, MAP3K11, PTPRG, VPS8, PATZ1, ZNF549, LMNA, DOCK9, GATAD2B, TEPSIN, PGGHG, RENBP, ANXA1, ZMAT1, FHIP1B, SELE, TAB3, PATL1, LYRM7, BRD10, NCF4, SACM1L

Column: pcbi.1010761.s009.xlsx-Endo_GEMs-V1947
Genes (27): LAMB1, C2CD2L, TAF3, TSC22D2, GLYR1, FGFBP3, ZNF780B, IRAK2, HCFC1, SPHK1, RBM48, PPP6R1, SGMS2, HP, ZNF395, MIIP, NFATC1, NBL1, GDF11, XAB2, SPMIP4, TSPYL2, NNT, LMCD1, GALNT7, GAN, TRRAP

Column: pcbi.1010761.s009.xlsx-Endo_GEMs-V1948
Genes (28): NR2F2, ELK3, ZKSCAN1, FBXL5, STRADB, MYO6, ZNF552, PHC3, BTN2A1, FBLN5, MAPK8IP3, ZNF124, ARFGEF1, TNPO3, ANKRD28, SHPRH, DCN, DIS3L2, PWWP2A, CHD3, ZDHHC1, ANGPTL2, PDGFRA, ANGPT2, ZNF708, ZDHHC21, ZMAT1, SLC39A9

Column: pcbi.1010761.s009.xlsx-Endo_GEMs-V1949
Genes (29): GTPBP1, CCL21, KRABD5, ZNF44, SMIM14, ZNF398, RIPK3, KDR, KAT6B, INTS8, DHX38, CUL5, ATP10D, RINL, SDC2, ASXL1, ITGA9, ELL, CLN3, ZC3H18, DOP1B, PLXNA3, ZBTB40, GDPD5, R3HDM1, DDX39B, PPP1R35, GMCL1, ATP8B2

Column: pcbi.1010761.s009.xlsx-Endo_GEMs-V1950
Genes (25): ZSWIM8, NRIP1, KANSL1, ANKRD17, ATXN3, DYRK1B, C21orf91, DUSP18, RNF4, FAM117A, HEMK1, TMEM161B, CXCL1, TRRAP, FHIP1B, CIC, ATF5, NPC1, RRAS2, IKZF4, RFXAP, ABHD10, ATXN7, CENPB, TFDP2

Column: pcbi.1010761.s009.xlsx-Endo_GEMs-V1951
Genes (27): LRCH3, MVD, CD34, SESN3, PDE4A, PPOX, NUDT16, TVP23C, RASSF7, HDIP1, VPS11, FOSL2, CEP192, SNX14, ZNF524, THEM4, SLC27A2, NNT, NMT2, ZNF12, ACKR4, CENPB, DYNC1LI2, ETV6, SLC2A13, PLXDC2, ALDOC

Column: pcbi.1010761.s009.xlsx-Endo_GEMs-V1952
Genes (27): ATXN1L, RC3H1, SELENOP, PHKG2, HOXB3, SMCR8, MGRN1, NAF1, ZBED6, ARMCX4, MYC, CCAR2, MTMR9, UBOX5, TK2, ZNF451, RYBP, FKBP4, ZNF644, SMYD4, CPSF7, BAG3, NBPF11, ZBTB1, ZNF487, TBP, RASA2

Column: pcbi.1010761.s009.xlsx-Endo_GEMs-V1953
Genes (25): MINDY2, BOD1L1, SUPT6H, AP2B1, CD200, MRNIP, SNX29, ELL, PRIMPOL, FAM110A, IKBKB, SLC2A13, SGTB, HGS, LYSMD3, CNOT10, PRR14, CWC22, HIRA, LCAT, KDM5D, ZNF397, ZNF282, TM4SF1, PRKACA

Column: pcbi.1010761.s009.xlsx-Endo_GEMs-V1954
Genes (26): ATOSB, F2R, SAA1, TMEM170A, SH2D3C, ZNF875, NFAT5, SRD5A3, CYSLTR1, BRWD3, TCOF1, TRIM23, ZNF385D, PLPPR2, ESAM, DMAC2L, RGS14, COG2, PHACTR4, WASHC1, ARSG, SRBD1, ZFP91, FASTKD5, PHC2, ZMAT3

Column: pcbi.1010761.s009.xlsx-Endo_GEMs-V1955
Genes (25): GPR137B, CALCRL, SNX18, GAS7, FOXN2, TRIM52, FGF7, ENDOV, PDE9A, SENP3, DGCR6, MTA2, REV3L, GRK5, PAPPA, ZNF585B, RFX5, ZNF225, ASXL2, ODAPH, SUSD6, CKAP2, APPL1, PPIP5K2, RP2

Column: pcbi.1010761.s009.xlsx-Endo_GEMs-V1956
Genes (28): PAEP, SLC35E1, STK24, MAPK14, FAAP100, CHRNB1, AKTIP, RBM15, DIDO1, SYNE3, FURIN, IFI6, MAP1LC3A, ZNF335, MOAP1, ZNF701, PIGN, LUM, BHLHE40, RANGRF, H2AX, DDIT3, SLC8B1, ARID1A, COG1, NAA16, FAM78A, CCDC71L

Column: pcbi.1010761.s009.xlsx-Endo_GEMs-V1957
Genes (27): TNC, SELENON, ARHGEF7, CEP290, EPHX2, IER3, PRELP, DHFR2, GATD3, NDST2, POLM, TMTC1, TTC38, NT5C2, SFSWAP, RAF1, SNX14, SENP5, SUPT20H, EED, CDKN2C, RIC3, CNBD2, NLRX1, NBL1, GPAT3, EXTL3

Column: pcbi.1010761.s009.xlsx-Endo_GEMs-V1958
Genes (29): LFNG, RELCH, SLC49A3, ASCC3, ZNF276, LEPR, ZBTB48, SELENOM, IGFBP2, CHSY1, EPS8L1, ZNF335, VSIG1, ELP2, NISCH, KMT2B, PLK2, HOXB4, PDE4A, SEC24A, PPM1A, FGL2, DUSP14, CASD1, GNL3L, RDH5, MYEF2, H6PD, ABCB4

Column: pcbi.1010761.s009.xlsx-Endo_GEMs-V1959
Genes (29): THADA, BANP, ARMC5, AASDH, ARHGEF15, DGKE, ULK4, ZNF568, BMI1, CTSD, OSBPL11, ZNF586, HMBOX1, FXYD6, RDH13, CSF2, ZBTB26, DUSP22, MKNK2, MPRIP, KANK3, DKK3, COG3, ACACB, PHLDA1, MMP1, NFIB, ITPRID2, C18orf32

Column: pcbi.1010761.s009.xlsx-Endo_GEMs-V1960
Genes (23): DENND4C, LCE3D, DDX60L, NRF1, FAM76A, FXYD3, CRACR2A, ATAD2B, TLK1, FAM217B, EVI5L, CHFR, HIVEP2, ABHD3, ARPIN, ABCA5, WDFY3, CTSZ, INPP5A, PPP3R1, HSPA2, DNMT3A, SELENOP

Column: pcbi.1010761.s009.xlsx-Endo_GEMs-V1961
Genes (27): METAP1D, ATP8B2, RUFY2, MLYCD, UGGT1, AFTPH, POGZ, TGFBRAP1, BRD10, ZNF480, ABHD3, PHLDA2, RAF1, TUBA1C, LSM14B, ST8SIA1, MYL5, SGMS2, NFKBIA, YY1AP1, JMJD6, ZNF605, CSF2RB, CCDC186, S100A11, ZNF721, TRIM39

Column: pcbi.1010761.s009.xlsx-Endo_GEMs-V1962
Genes (29): ARRDC3, ARNT, SFXN3, CALHM2, MGLL, UQCC5, GAK, PLCL2, MYO1F, NR2C1, SLC16A4, RHBDD1, AP4B1, BACH1, PIK3C2A, AKAP17A, RMDN2, RCOR3, CAMK1, FAM8A1, TCEANC2, GOLGB1, SMAD1, ZNF525, SBSN, ZNF567, EML4, CERT1, DGKQ

Column: pcbi.1010761.s009.xlsx-Endo_GEMs-V1963
Genes (25): AASDH, NCALD, RSAD1, TUBB4B, ZMAT1, ADAMTS9, SFXN3, PAXIP1, ZNF563, NF1, SBF1, MLH3, S100A8, MAST3, KDM6A, NEDD9, SNIP1, ANKRD28, ATP6V0A2, COL6A1, KLF10, FIG4, TBPL1, PPIL2, PLCE1

Column: pcbi.1010761.s009.xlsx-Endo_GEMs-V1964
Genes (24): ITGA2, SLC2A3, TTC13, CTBS, CAVIN3, PNPLA8, EPM2AIP1, AMY2B, GJA1, PPP2R5E, SULT1C4, MED13L, MARF1, TAF4, IL17RA, TNIP3, FEM1C, TMEM91, ANAPC1, SH3BP2, FLT4, EPHA2, KIN, USP20

Column: pcbi.1010761.s009.xlsx-Endo_GEMs-V1965
Genes (24): PPP6R2, MTMR9, RAB2B, PHKA2, CHUK, HIP1, RASA3, SPAST, RAF1, RBP5, RABGEF1, ANKRD42, PIK3R1, ATP6V0A1, AGFG1, FRY, ASTE1, NHERF2, GAK, ZNF445, TACC3, CC2D1A, MAPKAPK2, RANBP9

Column: pcbi.1010761.s009.xlsx-Endo_GEMs-V1966
Genes (26): ATG2A, MED16, PACS1, SEMA3B, ORC4, CYRIA, CYP3A5, IRAK3, INSR, GOLGA4, RDH13, NLRC5, ZNF544, MAVS, CD69, SNAPC4, PEX1, ERN1, SEC16A, LAMB2, DENND3, MEMO1, BAZ2B, ANKRD13A, TRAF5, EXOC3

Column: pcbi.1010761.s009.xlsx-Endo_GEMs-V1967
Genes (23): ZNF549, DGCR8, C2CD4B, COA6, RFX5, DIPK2B, CCNT1, MED15, ZNF502, WWP1, FNDC3B, NRDE2, PIGA, SMAD9, TCN2, SLC8B1, ANKRD27, MAP3K7CL, SETD2, TMUB2, FAM193B, BACH1, SAMD1

Column: pcbi.1010761.s009.xlsx-Endo_GEMs-V1968
Genes (28): ATXN2, TLK1, PBXIP1, IKZF5, UBXN11, ATP10A, EXOC4, SFR1, AGAP2, SLC25A40, ZNF512, LEMD3, AP1S2, LSM14B, SFRP2, RAPGEF1, AMDHD2, CBR4, DNAH1, CLASRP, NAP1L2, CNOT6, RCBTB2, SNX14, CEP350, RECK, PPP1R9B, CCNT1

Column: pcbi.1010761.s009.xlsx-Endo_GEMs-V1969
Genes (27): REV3L, HMBOX1, SGK1, MTG1, GPNMB, IDE, TRAK2, SP1, MARCKS, TIA1, ITGA6, NBL1, SMPDL3A, ACKR3, MX2, MEPCE, CSKMT, ADCY4, RAF1, TMEM41B, OSBPL10, STEAP2, RNGTT, AP4S1, KDM5C, MTF1, RC3H1

Column: pcbi.1010761.s009.xlsx-Endo_GEMs-V1970
Genes (26): TFEB, BCL2L1, CLEC7A, MIGA1, RPRD2, TRIQK, MAP2K4, MFSD8, TMX3, XPA, TBP, EML2, SETDB2, ATP2B4, DHX38, DNMT3A, MAPK11, PATZ1, ROBO4, PRPF3, CENPT, FBXL20, CFB, AP1G1, THAP6, MAN2C1

Column: pcbi.1010761.s009.xlsx-Endo_GEMs-V1971
Genes (28): PRDX1, ECE1, MDC1, SIPA1L3, TMEM167B, GRK3, MED13L, LDB2, SNTB2, PDE2A, SUPV3L1, SLC15A4, R3HDM2, CMTM8, STIM2, SCAI, BCAS3, ACTA2, HCFC1, CSKMT, LFNG, ZNF747, CALCRL, SBNO1, SIRT1, IFITM3, UBA7, SNX10

Column: pcbi.1010761.s009.xlsx-Endo_GEMs-V1972
Genes (27): UGDH, NSMAF, NBN, C3, TREM1, GIMAP8, CTSD, DYSF, SMAD3, N4BP3, ASTE1, TCHP, ALG6, NUMA1, HES4, RFX2, ZCCHC3, RUNX1T1, POLG, MPZL2, ZNF786, E2F3, INSR, PNPLA6, NBEAL2, SLC2A13, TNXB

Column: pcbi.1010761.s009.xlsx-Endo_GEMs-V1973
Genes (24): KAT6B, STAM, EIF2AK3, AP4E1, NAA30, CC2D1A, RFWD3, FAM76B, GPR146, PDLIM5, LGALS3BP, ATP6V1E2, FRAT1, ZC2HC1C, DCP1B, ZNF529, AP1S2, MAP3K3, AVL9, NCK2, KCTD13, AQP1, MRC1, ARID2

Column: pcbi.1010761.s009.xlsx-Endo_GEMs-V1974
Genes (27): ZNF304, ALDH2, ZNF587, NEDD1, ATOSB, JADE1, LRBA, HIVEP2, SPATA33, YBEY, ZBTB49, TFR2, ANKMY1, ATP6V1B2, CDC42EP3, ADTRP, APPL1, ZNF638, ZNF33A, TMTC1, CIPC, ENTPD4, TMEM106A, ZNF546, CPPED1, MKNK2, IQSEC1

Column: pcbi.1010761.s009.xlsx-Endo_GEMs-V1975
Genes (28): JARID2, TPRN, DUS2, POGZ, USP9X, SLC9A6, GPAT4, VCL, RFXAP, CAMKK2, LRCOL1, ACAA2, TSLIG2, TAF8, MYO6, CHST15, NOTCH1, FTL, KLF9, TMEM192, UGCG, H1-0, KAT7, PREPL, TNFSF12, TMEM63A, ASXL2, EIF4E3

Column: pcbi.1010761.s009.xlsx-Endo_GEMs-V1976
Genes (22): MZF1, PHF8, TMEM209, NIPBL, TRIM66, PELI2, LAYN, FOSL2, CERK, THAP1, AFTPH, IFI44L, WWP2, MAML2, TSC22D1, IL11RA, SLC25A40, ZNF552, SLC20A1, CBFA2T3, B4GALT5, SERTAD2

Column: pcbi.1010761.s009.xlsx-Endo_GEMs-V1977
Genes (25): SGMS2, STRIP1, PIAS2, ZAP70, PDS5A, GTF2IRD2, TMPRSS11D, HMGCR, FBXO31, NOL12, ZNF160, EHMT1, CIPC, CENPB, DDX51, TIMP3, RAD54L2, DENND6B, ZNHIT6, SERINC5, SGK3, TTYH3, VPS54, CREBZF, ADTRP

Column: pcbi.1010761.s009.xlsx-Endo_GEMs-V1978
Genes (24): RCBTB1, ID2, TTC13, AP1G2, DIPK2A, PWWP2A, MYL9, TEP1, BCOR, KIAA0930, UBR3, ABR, PPIP5K2, MBOAT7, P2RX7, CISH, FKBP15, TOPORS, MCOLN1, GSTP1, HIC2, ZNF468, STK38L, RASA3

Column: pcbi.1010761.s009.xlsx-Endo_GEMs-V1979
Genes (26): ZNF12, SLC8B1, HES4, ERAP1, MTERF2, SLC14A1, ZNF407, OLFML2A, RNF130, CALD1, FXYD3, RAP2C, ZNF277, TASOR2, CCDC159, RXRB, ATP1B3, PPIF, SNX14, ZNF740, PSEN1, ANXA1, ZNF43, NRIP1, TTC32, TRIM25

Column: pcbi.1010761.s009.xlsx-Endo_GEMs-V1980
Genes (27): UCHL1, RASA3, CXCL13, LYAR, SPRR3, SPG11, GTF2IRD2B, AZI2, DCP1B, FAM110D, TNFRSF4, MLYCD, CCDC18, UBN2, RHOJ, FAM117A, SRGN, PDPK1, POGZ, DDHD2, MEF2D, USP4, CAPN15, NUDT19, BTK, RALGAPA1, GNB5

Column: pcbi.1010761.s009.xlsx-Endo_GEMs-V1981
Genes (25): WDFY1, SNAPC1, CD93, GTF2H2C, CENPT, GCH1, IGFBP2, RBM43, ZNF570, TULP4, PRR5L, AQR, PCNX1, RFFL, THRA, STEAP2, CPD, PLPPR2, ADNP, METAP1D, KLRF1, DNASE1, KANSL1L, VNN1, FLCN

Column: pcbi.1010761.s009.xlsx-Endo_GEMs-V1982
Genes (27): SCAMP4, CWC25, CAV1, NUP160, AP1S2, IFI30, EPG5, ST3GAL2, CLEC11A, STK11, NICN1, NKG7, AGO2, ACTC1, ZSWIM8, EMP1, ZBTB33, YY1AP1, TARS3, FNIP2, IPO8, NPRL3, SH3YL1, SMC1A, WHAMM, HUWE1, AHCYL2

Column: pcbi.1010761.s009.xlsx-Endo_GEMs-V1983
Genes (27): TENT4B, PGM2L1, TM7SF2, SMPDL3A, APH1B, SLC30A1, GLMN, NUMA1, PRDM8, PHF2, PHF12, LIN7A, BPIFB1, RGPD5, NAPB, GBP1, ZEB1, SMAD9, UBE2V1, DOCK5, PDE4D, C1R, CD1E, BCAT1, DHX30, PHF8, VWF

Column: pcbi.1010761.s009.xlsx-Endo_GEMs-V1984
Genes (26): GDF11, XAB2, VHL, PPP1R16B, MBD3, FOXP4, LMBR1L, PPM1M, DENND4A, FUT4, ZNF41, SEC23IP, KLHL25, TTC13, TLE4, ZNF585B, TRMT10C, FAR1, CIART, SIN3A, NIPBL, ALDH2, KRT8, STAU2, TECPR1, HIP1R

Column: pcbi.1010761.s009.xlsx-Endo_GEMs-V1985
Genes (26): AKAP8, FLVCR1, ACAT1, ALDH2, ERCC6L2, PPP3R1, RNF169, SCN1B, SBF2, PXN, CEP57, CUL4A, RINL, USP10, ZNF839, NEIL2, SLC31A2, B3GAT2, AP3S2, ZBTB11, RGS16, NOL10, ZNF200, UBE3D, MLXIP, FOXO4

Column: pcbi.1010761.s009.xlsx-Endo_GEMs-V1986
Genes (27): STK38, SAMD1, MTHFSD, SAXO6, AP4B1, TMX3, SECISBP2L, SKI, GAPDH, DGKD, POC1B, NXPE3, ARL5B, ZNF785, DZIP3, HUS1, LTO1, THRA, SH2D3C, ZNF117, SOCS5, XIAP, FRMD8, SETD5, AP1G1, PHKB, ZFR

Column: pcbi.1010761.s009.xlsx-Endo_GEMs-V1987
Genes (27): CHD7, GALNT7, IPO8, SMAD5, TYW1B, PMEPA1, RELN, RUNDC1, ATOSB, TAB3, ANKRA2, SEC24D, AHR, ORC2, ARHGAP35, SHLD1, HERC5, PPIP5K2, LRRC15, ACTA2, FRMD4A, CRTC2, NFKBIB, NR2F2, COA6, FRAT2, NPC2

Column: pcbi.1010761.s009.xlsx-Endo_GEMs-V1988
Genes (25): IST1, KIF13B, ATP10D, ZNF282, UBXN11, PDZD8, SEMA6A, KDM4C, CLIC3, HENMT1, PIK3C3, PPP1R14B, CRTC3, IGFL2, AUTS2, DCP2, RRM2B, FRAT1, GOLGA8A, CCL2, CTTN, TUBB2A, DFFB, HAVCR2, DGKQ

Column: pcbi.1010761.s009.xlsx-Endo_GEMs-V1989
Genes (25): FBF1, LATS1, SERTAD3, RRAS2, KIAA1328, PIK3CA, MROH8, SMARCC2, ZBTB1, POGLUT1, RCOR1, DPEP2, RBM14, ZNF668, GRK5, CEBPD, RAB3D, ZNF414, SERPINH1, AGO4, MTMR12, INAFM2, CLCN6, SPIN2B, ZNF266
